Paper: PMC9729304 (part 5 of 25)
Gene lists read by software from the paper's tables and supplementary files (Rummagene). Names were converted to human gene symbols, whatever the organism studied; row order is not kept.

Column: 41467_2022_35043_MOESM10_ESM.xlsx-SBC-cluster2-Gene
Caption: both strains (e.g., Id3, S100a4, and Epas1) (Supplementary Fig. 11a, b and Supplementary Data **7**)  Supplementary Dataset 7
Genes (1528): ABCF1, ABCF2, ABI3BP, ABRACL, ABT1, ACAA2, ACADL, ACADM, ACIN1, ACKR3, ACOT2, ACOX1, ACSL3, ACTA2, ACTB, ACTG1, ACTG2, ACTN1, ACTN4, ACTR1B, ACTR2, ACTR3, ADAMTS1, ADAMTS12, ADAMTS2, ADAMTS4, ADAMTS5, ADAMTS9, ADAMTSL4, ADCY3, ADCY5, ADD3, ADGRL2, ADORA2B, AEBP1, AFF4, AFG3L2, AGA, AGAP1, AGPAT5, AGRN, AHNAK, AHSA1, AIG1, AJUBA, AKAP12, AKAP17A, AKAP6, AKIP1, AKIRIN1, AKR7A2, ALDH7A1, ALKBH5, AMIGO2, ANAPC13, ANGPT2, ANGPTL1, ANGPTL4, ANKRD11, ANKRD17, ANO6, ANPEP, ANXA1, ANXA11, ANXA2, ANXA5, ANXA7, AOC3, APBB1IP, APLP2, APOLD1, APP, AQP1, AR, ARCN1, ARF3, ARF4, ARF5, ARFGAP2, ARFGAP3, ARG1, ARHGAP18, ARHGEF7, ARID5A, ARIH1, ARL4A, ARL5B, ARMC10, ART3, ASAP2, ASB2, ASMTL, ATE1, ATF1, ATF4, ATF6, ATF7IP, ATG16L1, ATOX1, ATP1B2, ATP2A2, ATP2B1, ATP2B4, ATP5F1A, ATP5F1B, ATP5F1D, ATP5F1E, ATP5ME, ATP5MK, ATP8B1, AVPR1A, AXL, B3GNT2, BABAM2, BAG3, BASP1, BAZ1A, BCAM, BCAR3, BCAT1, BCL10, BCR, BICC1, BIN1, BIRC2, BIRC3, BLTP3B, BLVRB, BMP1, BMP2, BNIP3L, BOD1L1, BOK, BOLA2, BPNT1, BRPF1, BSG, BTBD1, BTG1, BTG2, C12orf57, C1GALT1, C1QTNF1, C1QTNF6, C1QTNF7, C1R, C1S, C4B, C7, CAB39, CACNA1H, CACNA2D1, CADM3, CALD1, CALM1, CALM2, CALR, CALU, CAMK2G, CAP1, CAPG, CAPZA1, CAPZA2, CAPZB, CASQ2, CAV1, CAV2, CAVIN1, CAVIN2, CAVIN3, CBR3, CCAR1, CCDC107, CCDC50, CCDC80, CCL2, CCL7, CCN4, CCN5, CCND1, CCND2, CCNG1, CCNI, CCNL1, CCRL2, CCT2, CCT6A, CCT7, CD248, CD276, CD302, CD34, CD44, CD48, CD55, CD59, CD63, CD81, CD99, CDC16, CDC42BPA, CDC42EP3, CDCP1, CDH11, CDH13, CDK11B, CDK5RAP2, CDK9, CDKN1A, CDKN1B, CDKN1C, CDO1, CEBPB, CEBPD, CEBPG, CEBPZ, CERCAM, CERS2, CFAP20, CFH, CFL1, CGREF1, CH25H, CHAC1, CHD1, CHD4, CHEK1, CHERP, CHMP4C, CHP1, CHPF, CHURC1, CILK1, CISD1, CKAP4, CLEC11A, CLEC2L, CLEC3B, CLIC2, CLMP, CLU, CMIP, CMTM3, CNBP, CNDP2, CNIH1, CNN1, CNOT12, CNOT7, CNP, CNPPD1, CNPY2, COA3, COBLL1, COL14A1, COL15A1, COL16A1, COL17A1, COL18A1, COL1A1, COL1A2, COL3A1, COL4A1, COL4A2, COL4A5, COL5A1, COL5A2, COL5A3, COL6A1, COL6A2, COLEC12, COLGALT1, COMMD4, COMT, COMTD1, COPE, COPS3, COPZ2, COQ10B, CORO1C, COTL1, COX19, COX4I2, COX7B, COXFA4L2, CP, CPE, CPNE3, CPQ, CPXM1, CPZ, CR1L, CRABP1, CREB3L1, CREB5, CREM, CRIM1, CRIP1, CRIP2, CRISPLD2, CRY2, CRYAB, CSF1, CSNK1A1, CSPG4, CSRP1, CTBP2, CTHRC1, CTNNAL1, CTSA, CTSB, CTSF, CTSH, CTSK, CTSL, CWC15, CWC25, CXCL1, CXCL10, CXCL14, CXXC5, CYB5A, CYBC1, CYBRD1, CYCS, CYTH3, DAB2IP, DAD1, DAG1, DAGLB, DAP, DAP3, DAPK1, DBI, DBN1, DBNDD2, DBP, DBR1, DCLK1, DCN, DCTN3, DCTPP1, DDAH2, DDIT3, DDIT4, DDOST, DDRGK1, DDX39A, DDX42, DDX5, DECR1, DEK, DES, DGAT1, DGKA, DGKB, DGUOK, DHRS7, DHX9, DKK3, DLC1, DMD, DNAJA1, DNAJB4, DNAJC1, DNAJC8, DNM1, DNPEP, DOCK7, DOCK8, DPEP1, DPP4, DPP7, DPT, DPY19L1, DSP, DST, DSTN, DUSP1, DUSP10, DUSP14, DUSP3, DUSP8, DUT, DYNC1LI2, DYNLT3, ECH1, ECHDC2, ECM1, ECM2, EDF1, EDNRB, EEF1B2, EEF2K, EFCAB14, EFEMP1, EFEMP2, EFNB1, EGFL8, EGFLAM, EHBP1, EHD2, EID1, EIF1B, EIF2S2, EIF2S3, EIF3C, EIF3G, EIF3J, EIF4A2, EIF4E, EIF4E2, EIF4EBP1, EIF4H, EIF5A, ELL2, ELOVL1, EMC8, EMCN, EMD, EML4, EMP1, EMP3, ENAH, ENC1, ENG, ENO1, ENPP3, ENTPD1, ENTPD2, EPAS1, EPB41L3, EPCAM, EPHA4, EPHX1, ERGIC3, ERI3, ERLEC1, ERLIN1, ERP29, ERRFI1, ESAM, ETNK1, ETS1, ETS2, EVA1B, EXOSC4, EXT1, F3, FABP4, FAHD2A, FAM107B, FAM110B, FAM114A1, FAM13C, FAM20A, FAM241A, FAM76B, FAP, FAT1, FBLN1, FBLN2, FBLN5, FBN1, FBXO32, FCF1, FCGRT, FDFT1, FDX1, FERMT2, FEZ2, FGF1, FGL2, FHL1, FILIP1, FILIP1L, FIP1L1, FIS1, FJX1, FKBP10, FKBP14, FKBP7, FKBP9, FLNA, FN1, FNDC1, FOSB, FOSL1, FOXC1, FOXC2, FOXP1, FRMD6, FST, FSTL1, FTH1, FUBP1, FUCA1, FUS, FXYD1, FXYD6, FYCO1, FYN, FZD4, G0S2, GAA, GABARAP, GADD45B, GADD45G, GALNT16, GALNT18, GAP43, GAS6, GAS7, GASK1B, GBP2, GCNT2, GDA, GEM, GET3, GFPT2, GGCX, GHR, GIPC1, GJA1, GJA4, GJC1, GLB1, GLMP, GLRB, GLS2, GLUL, GMPPA, GMPR2, GNAI2, GNG10, GNPNAT1, GOT1, GPAA1, GPBP1L1, GPC3, GPI, GPM6B, GPX1, GPX3, GPX4, GPX7, GPX8, GRB10, GRHPR, GRIFIN, GRINA, GRN, GSN, GSTO1, GSTP1, GTF2H5, GUCY1A1, GUCY1A2, GUCY1B1, H1-4, H3-3A, HADHA, HARS1, HAS1, HBEGF, HDAC2, HDLBP, HES1, HEXA, HEXIM1, HEY2, HIF1A, HIP1, HK2, HMGN2, HMGN3, HMOX1, HNRNPA2B1, HNRNPA3, HNRNPD, HNRNPH3, HNRNPK, HNRNPU, HOPX, HRAS, HRC, HS2ST1, HSD17B8, HSP90AA1, HSP90B1, HSPA1B, HSPA4, HSPB1, HSPB2, HSPB6, HSPB8, HTRA1, HTRA3, HYPK, ID2, ID4, IDH3B, IER3, IER5, IFITM1, IFITM2, IFNGR1, IFT20, IFT27, IFT43, IFT46, IGF1, IGF2, IGFBP3, IGFBP4, IGFBP6, IGFBP7, IGSF10, IKBIP, IL13RA1, IL17B, IL17D, IL1R2, IL33, IL33R, IL4R, IL6, IL6R, IMPDH1, INAFM1, INHBA, INO80E, INPP4B, INPP5A, INSIG1, IQGAP1, IRAG1, IRF3, IRGM, IRS2, IRX3, ISCA1, ISLR, ITGA1, ITGA11, ITGA5, ITGA7, ITGA8, ITGB1, ITGB4, ITGBL1, ITIH3, ITM2A, ITM2C, ITPR1, IVNS1ABP, IWS1, JAG1, JAG2, JAM2, JAM3, JOSD2, JPT1, JTB, JUNB, JUND, KANK1, KANK2, KAZALD1, KCNAB1, KCTD9, KDELR1, KDELR3, KDM2A, KDM5C, KDM6B, KGD4, KIAA1217, KIF1C, KIF5B, KITLG, KLF3, KLF4, KLF5, KLF7, KLF9, KMT2E, KPNA1, KRCC1, KRT15, KRT17, KRT8, KRTCAP2, KTN1, LAGE3, LAMA2, LAMA5, LAMB1, LAMP1, LAPTM4A, LCN2, LDB2, LDB3, LDLR, LGALS1, LGALS3, LGALS3BP, LGALSL, LGI4, LHFPL2, LIMS1, LIMS2, LMAN1, LMBRD1, LMCD1, LMNA, LMOD1, LOX, LOXL1, LOXL2, LPAR1, LRP1, LRP10, LRRC17, LRRC32, LRRC59, LRRC8C, LRRFIP1, LRRN4CL, LSM12, LSM14A, LTBR, LUC7L, LUC7L3, LUM, LUZP1, LXN, LY6E, LZTS2, MACF1, MAFF, MAFK, MAGED2, MAN1A1, MANBAL, MANF, MAP1B, MAP1LC3A, MAP3K20, MAP3K7CL, MAP3K8, MAP4, MAPKAP1, MAPKAPK5, MARCKS, MARCKSL1, MARK1, MAT2A, MBD2, MBNL2, MDH2, MDK, MDP1, MED13, MED13L, MEDAG, MEF2A, MEF2C, MEOX2, MERTK, MESD, METRNL, METTL9, MFAP2, MFAP5, MFGE8, MGP, MICOS10, MICOS13, MID1IP1, MITF, MLF1, MLLT6, MMD, MMP14, MMP2, MMP27, MNDA, MPC1, MPHOSPH6, MPRIP, MRGPRF, MRPL18, MRPL24, MRPL48, MRPS33, MRPS6, MRTO4, MSMO1, MSN, MSRB1, MSRB3, MT-ATP6, MT-ATP8, MT-CO1, MT-CO2, MT-ND1, MT-ND2, MT-ND3, MT-ND4, MT-ND4L, MT-ND5, MT-ND6, MT2A, MTCH1, MTFR1L, MTFR2, MTUS1, MTX1, MUSTN1, MVP, MXD4, MXRA8, MYADM, MYC, MYD88, MYH10, MYH11, MYL1, MYL6, MYL9, MYLK, MYO1B, MYO1D, NAA15, NAA25, NAA38, NAB1, NAF1, NAPA, NASP, NBEAL1, NBL1, NCOA7, NCOR1, NDEL1, NDN, NDRG2, NDUFA5, NDUFAB1, NDUFB6, NDUFB8, NDUFS2, NDUFS7, NDUFS8, NEDD4, NEDD9, NENF, NET1, NEURL3, NEXN, NFE2L1, NFYC, NGF, NIBAN1, NID1, NID2, NINJ1, NIPA2, NKTR, NNAT, NNMT, NOL3, NOP14, NOVA1, NPC2, NPEPL1, NPTN, NPY1R, NR2F1, NR2F2, NR4A1, NR4A2, NR4A3, NRARP, NRDC, NRG1, NRGN, NRP1, NSA2, NT5E, NTF3, NTRK3, NUCB2, NUCLEOLIN, NUDT4, NUP54, NUP98, OAF, OAT, OAZ1, ODC1, OGN, OLFML1, OLFML3, ORMDL2, OS9, OSR1, OSR2, OST4, OSTC, OSTN, OXCT1, P2RX1, P3H1, P3H3, P3H4, P4HA1, P4HA2, P4HB, PABPC1, PACSIN2, PALD1, PALM, PALM2AKAP2, PAM, PANK2, PARK7, PAWR, PBXIP1, PCBP4, PCDH20, PCDH7, PCM1, PCNA, PCOLCE, PCOLCE2, PCP4L1, PCSK5, PDCD10, PDE12, PDE1A, PDE2A, PDE3A, PDE4B, PDE4DIP, PDGFA, PDGFRA, PDGFRL, PDIA3, PDIA6, PDLIM1, PDLIM3, PDLIM5, PDLIM7, PEA15, PEG3, PELI1, PELO, PENK, PERP, PEX14, PEX2, PFN1, PGAM1, PGAM2, PGLS, PGM2L1, PGM3, PHIP, PHLDA1, PHLDB1, PHLDB2, PI16, PIGC, PIGT, PIP5K1B, PITHD1, PITPNA, PJA2, PKDCC, PKIG, PKP4, PLAAT3, PLAC9, PLAGL1, PLAT, PLAU, PLBD2, PLCB1, PLCB4, PLD3, PLEC, PLEKHA2, PLEKHA3, PLEKHA4, PLEKHA5, PLEKHB1, PLEKHB2, PLEKHF1, PLK2, PLN, PLPP1, PLPP3, PLS3, PLTP, PLVAP, PLXDC2, PLXNA2, PLXND1, PMP22, PNN, PNP, PNRC1, POLA2, POLD4, POLR1H, POSTN, PPARG, PPDPF, PPFIBP1, PPIB, PPIC, PPID, PPIG, PPM1G, PPM1L, PPP1CB, PPP1R10, PPP1R11, PPP1R12A, PPP1R12B, PPP1R12C, PPP1R14A, PPP1R14B, PPP1R15A, PPP1R15B, PPP1R2, PPP1R3D, PPP2R5A, PRDM1, PRDM16, PRDX1, PRDX3, PRDX4, PRDX5, PRELP, PRKAG1, PRKAR1A, PRNP, PROCR, PROS1, PRPF19, PRR5, PRR7, PRRX1, PRRX2, PRXL2A, PSMA4, PSMA5, PSMD11, PSMD6, PSME1, PSME2, PTEN, PTGES, PTGES3, PTGFRN, PTGIR, PTGS2, PTMA, PTMS, PTOV1, PTP4A1, PTP4A2, PTP4A3, PTPN1, PTPN11, PTPRF, PTX3, PUF60, PURB, PVR, PXDC1, PYGM, QPCT, QPRT, RAB11A, RAB11B, RAB13, RAB2A, RAB32, RAB34, RAB38, RAB4A, RABEP1, RABGEF1, RAMP1, RAMP2, RANBP1, RANBP2, RARRES1, RARRES2, RASA4, RASAL2, RASD1, RASGRP2, RASL11A, RASL11B, RASL12, RASSF3, RASSF4, RBFOX2, RBM18, RBM24, RBM27, RBM3, RBM4, RBMS1, RBPMS, RBPMS2, RCAN1, RCAN2, RCN1, RCN3, RDH10, RECK, RECQL, REEP1, REEP3, REEP5, RER1, RERGL, RFC3, RFLNB, RGCC, RGS10, RGS3, RHEB, RHOB, RHOC, RHOJ, RHOQ, RILPL1, RIOK1, RIOK3, RNASEH2A, RND1, RNF125, RNF144A, RNF144B, RNF167, RNF19B, RNH1, ROCK1, ROCK2, RORA, RPA3, RPIA, RPL22L1, RPL31, RPL36, RPL41, RPLP1, RPN1, RPN2, RPS12, RPS18, RPS19, RPS19BP1, RPS20, RPS27L, RPS28, RPS29, RPS4Y2, RRAD, RRAS, RRBP1, RSBN1, RSF1, RSRP1, RUNX1, RWDD1, S100A10, S100A11, S100A16, S100A4, S100A6, S100B, S1PR1, S1PR2, S1PR3, SAPCD1, SAR1A, SASH1, SAT1, SAV1, SBNO2, SCAF11, SCAMP1, SCAND1, SCARA3, SCARA5, SCARB1, SCARF2, SCD5, SCFD1, SCHIP1, SCPEP1, SDC2, SDF2, SDF4, SDHB, SDHC, SEC11C, SEC22B, SEC61A1, SEC61B, SEC61G, SELENOH, SELENOM, SELENOS, SEM1, SEMA3C, SEMA3D, SERBP1, SERF1A, SERF2, SERINC5, SERPINE1, SERPINE2, SERPINF1, SERPINH1, SERTAD1, SESN2, SF1, SF3B1, SFR1, SFRP1, SFRP4, SFT2D1, SGCE, SGK1, SH3BGRL3, SH3KBP1, SIAH2, SIGMAR1, SIK1, SIK3, SIRPA, SKIC8, SKP1, SLC16A1, SLC20A2, SLC22A2, SLC22A3, SLC25A25, SLC25A3, SLC25A5, SLC2A1, SLC2A4, SLC30A5, SLC35H1, SLC39A6, SLC39A7, SLC3A2, SLC44A1, SLC50A1, SLC61A1, SLC66A2, SLC7A5, SLFN13, SLFN5, SLIT3, SLMAP, SMAP2, SMARCA2, SMARCA5, SMARCD2, SMARCE1, SMCO4, SMDT1, SMOC2, SMPD3, SMPDL3A, SMTN, SNAPIN, SNCG, SOCS1, SOCS2, SON, SORBS1, SORBS2, SORT1, SOX6, SPARC, SPARCL1, SPEG, SPHK1, SPINK8, SPINT2, SPON1, SPON2, SPOP, SPRY1, SPRY2, SPSB1, SPTAN1, SPTBN1, SRA1, SRF, SRFBP1, SRGN, SRI, SRL, SRPX, SRPX2, SRRM2, SRSF2, SRSF3, SRSF4, SRSF5, SRSF7, SSC5D, SSH3, SSR1, SSR2, SSR3, SSR4, SSRP1, SSU72, ST6GALNAC2, STARD10, STARD3NL, STARD4, STAT3, STBD1, STEAP3, STK40, STMN1, STMN4, STOM, STRN3, STX12, SUDS3, SULF2, SULT1A1, SUMF2, SUMO1, SURF4, SUSD2, SUSD6, SYNM, SYNPO2, TACC2, TAF15, TAF1D, TAGLN, TAGLN2, TALDO1, TAX1BP3, TBX3, TCEAL9, TCN2, TEAD3, TENT5A, TESC, TF, TFG, TFIP11, TFPI2, TGFB1I1, TGFB3, TGFBI, TGFBR3, TGM2, THBS1, THBS2, THBS3, TIFA, TIMM13, TIMP1, TIMP2, TIMP4, TINAGL1, TIPARP, TJP1, TLE3, TLN1, TM4SF1, TMED3, TMED5, TMED9, TMEFF2, TMEM100, TMEM123, TMEM128, TMEM176B, TMEM179B, TMEM184B, TMEM243, TMEM254, TMEM259, TMEM33, TMEM38B, TMEM41B, TMEM47, TMEM50A, TMEM51, TMEM87B, TMEM9, TMEM97, TMEM9B, TMOD2, TMSB10, TNFAIP6, TNFRSF11B, TNFRSF12A, TNFSF9, TNIP1, TNS1, TOMM5, TOMM7, TOP1, TOR2A, TP53I11, TPM1, TPM2, TPM3, TPPP3, TPR, TPST1, TPST2, TRA2A, TRARG1, TREX1, TRIR, TRMT10C, TRMT112, TRPC6, TSC22D1, TSC22D2, TSC22D3, TSPAN11, TSPAN12, TSPAN18, TSPAN2, TSPAN6, TTC1, TTC27, TTLL7, TUBA1A, TUBA1B, TUBA1C, TUBB, TUBB2A, TUBB4B, TWIST1, TWIST2, TXN, TXN2, TXNDC11, TXNDC17, TXNDC5, TXNL1, U2AF1, UACA, UAP1, UBA5, UBE2E3, UBE2G1, UBE2V2, UBE4A, UBTD2, UBTF, UBXN6, UCHL5, UGCG, UGDH, UGP2, UPF3A, UQCR10, USO1, USP2, USP37, USP38, USP9X, UTRN, VASP, VAT1, VCAN, VCL, VEZF1, VKORC1, VMP1, VPS13D, VPS28, VPS37B, WASHC3, WDFY1, WDR1, WDR83OS, WHAMM, WNK1, XDH, XIRP1, XRCC1, YIPF5, YWHAE, YWHAG, YWHAH, YWHAZ, ZBED5, ZBTB20, ZC3H12A, ZC3H13, ZC3H14, ZC3H15, ZC3H7A, ZCCHC12, ZCCHC24, ZEB1, ZFHX3, ZFHX4, ZFP36L2, ZMIZ1, ZMYND11, ZWINT

Column: 41467_2022_35043_MOESM10_ESM.xlsx-SBC-cluster3-Gene
Caption: both strains (e.g., Id3, S100a4, and Epas1) (Supplementary Fig. 11a, b and Supplementary Data **7**)  Supplementary Dataset 7
Genes (2254): A3GALT2, AARS1, ABCA1, ABCB7, ABCG1, ABHD14B, ABHD16A, ABHD17B, ABI1, ABI3BP, ABRACL, ACADL, ACADVL, ACAP2, ACAT1, ACBD4, ACIN1, ACO2, ACOT2, ACP6, ACSL5, ACTA1, ACTA2, ACTG1, ACTG2, ACTN1, ACTN4, ACTR1B, ACTR3, ACYP1, ADA, ADAM10, ADAM15, ADAM17, ADAMTS1, ADAMTS14, ADAMTS2, ADAMTS4, ADAMTS9, ADARB1, ADCY4, ADCY5, ADGRF5, ADGRG1, ADGRL4, ADH5, ADI1, ADIPOR1, ADM, ADPRH, ADRB2, ADSS2, AEBP1, AFAP1L2, AFDN, AFG3L2, AGA, AGPAT3, AGT, AHNAK, AHR, AIF1L, AIG1, AIMP1, AK3, AK6, AKAP12, AKAP13, AKAP9, AKIP1, AKIRIN1, AKTIP, ALDH2, ALDH6A1, ALDH9A1, ALG13, ALKBH3, ALPL, AMPD2, AMZ2, ANAPC11, ANAPC4, ANAPC5, ANGPT2, ANGPTL4, ANKHD1, ANKMY2, ANKRD11, ANKRD17, ANKRD28, ANO6, ANXA1, ANXA11, ANXA2, ANXA3, ANXA4, ANXA5, AOC3, AP1M1, AP2M1, AP3B1, APC, APH1B, APLP2, APOE, APOLD1, APP, AQP1, ARAF, AREG, ARF3, ARF6, ARFGAP2, ARFIP2, ARG1, ARHGAP10, ARHGAP18, ARHGAP23, ARHGAP26, ARHGAP29, ARHGAP31, ARHGAP5, ARHGDIB, ARHGEF1, ARHGEF10, ARHGEF12, ARHGEF25, ARHGEF3, ARID4A, ARL3, ARL4A, ARL5A, ARL5B, ARL6, ARL8A, ARMCX3, ARPC1A, ARPC1B, ARRDC3, ART3, ASAP1, ASB2, ASF1A, ASH1L, ASPN, ASXL1, ATF6, ATF6B, ATF7, ATG16L1, ATIC, ATP10A, ATP10D, ATP11A, ATP11C, ATP1A1, ATP1A2, ATP1B3, ATP2A2, ATP2B4, ATP5F1A, ATP5F1B, ATP5F1E, ATP5IF1, ATP5MC1, ATP5MC3, ATP5ME, ATP5MF, ATP5MG, ATP5PF, ATP5PO, ATP6V0A1, ATP6V1D, ATP8B1, ATP9B, AVPR1A, AXL, AZIN1, B2M, B3GALNT1, B3GALNT2, B4GALT1, BABAM1, BACE2, BACH1, BAG3, BAMBI, BANF1, BASP1, BAZ1A, BCAM, BCAR1, BCAS2, BCKDHA, BCL2L1, BCL3, BCL6B, BCL9L, BCR, BDP1, BGN, BIRC2, BIRC3, BLOC1S1, BMP2, BMP4, BMPR2, BNIP2, BNIP3, BOD1, BOLA3, BOP1, BPGM, BPTF, BRD1, BRD4, BRI3, BRMS1, BROX, BRWD3, BSG, BST2, BTBD3, BTG1, BTRC, BZW1, C11orf68, C1D, C1GALT1, C1QTNF1, C1QTNF2, C1QTNF5, C1QTNF6, C1QTNF7, C1R, C1S, C2CD2, CACUL1, CALCRL, CALD1, CALM1, CALM2, CALM3, CALU, CAMK1, CAMK2G, CAMK4, CAMSAP2, CAMTA1, CANX, CAP1, CAP2, CAPG, CAPN2, CARHSP1, CARS1, CASP3, CASP4, CASQ2, CAST, CAT, CAV2, CAVIN1, CAVIN2, CAVIN3, CBFB, CBLB, CBS, CBX3, CCDC107, CCDC12, CCDC25, CCDC80, CCL2, CCN3, CCND1, CCNG1, CCNY, CCNYL1, CCRL2, CCT3, CCT5, CCT6A, CD164, CD200, CD248, CD274, CD2AP, CD320, CD47, CD55, CD59, CD63, CD81, CD9, CDC14A, CDH1, CDH13, CDH5, CDIPT, CDK11B, CDK12, CDK13, CDK19, CDK2AP1, CDKN2C, CDO1, CDV3, CEACAM1, CEBPB, CEBPG, CEMIP2, CENPL, CEP85L, CERCAM, CERK, CERS2, CERT1, CFD, CFDP1, CFH, CFL2, CFLAR, CGNL1, CH25H, CHAC1, CHD1, CHD2, CHD7, CHD8, CHIC2, CHMP3, CHMP4C, CHORDC1, CHP1, CHP2, CHPF, CHURC1, CILK1, CILP, CKAP4, CKB, CLCC1, CLDN5, CLDND1, CLEC14A, CLEC1A, CLEC3B, CLIC1, CLIC2, CLIC5, CLINT1, CLK1, CLMP, CLPP, CLPTM1L, CLTB, CLU, CMC1, CMC4, CMIP, CMTM6, CMTM8, CNIH1, CNIH4, CNKSR3, CNN1, CNNM4, CNP, CNPPD1, CNPY2, COA3, COA8, COBLL1, COL12A1, COL14A1, COL15A1, COL16A1, COL17A1, COL1A1, COL3A1, COL4A4, COL4A5, COL5A1, COL5A2, COL5A3, COL6A1, COL6A2, COL7A1, COL9A2, COMMD6, COMMD9, COMT, COP1, COPE, COPS3, COPS9, COQ10B, COQ6, COQ7, COQ9, COTL1, COX14, COX19, COX20, COX4I2, COX6A1, COX6B1, COX6B2, COX6C, COX7A2, COX7A2L, COX7B, COX7C, COX8A, COXFA4, CPD, CPE, CPED1, CPNE3, CPNE8, CPQ, CPSF6, CPSF7, CPXM2, CR1L, CRCP, CREB3L1, CREBBP, CREBRF, CREM, CRIP1, CRISPLD2, CRYAB, CSF2RB, CSF3, CSGALNACT1, CSNK1A1, CSNK1D, CSNK1E, CSPG4, CSRP1, CST3, CSTB, CTBP2, CTDP1, CTHRC1, CTNNA1, CTNNAL1, CTNNB1, CTSA, CTSD, CTSF, CTSH, CTSK, CTSL, CTSZ, CTTNBP2NL, CUTA, CWC25, CWF19L2, CX3CL1, CXCL1, CXCL11, CXCL12, CXCL14, CXCL16, CXCL9, CYB561, CYB5R3, CYBA, CYC1, CYCS, CYGB, CYP51A1, CYRIB, CYSLTR1, CYTL1, CYYR1, DAAM1, DACH1, DACT3, DAG1, DAP, DAPK2, DBI, DBNDD2, DCAF11, DCHS1, DCLK1, DCN, DCTN3, DCTN6, DCTPP1, DDAH1, DDAH2, DDIT4, DDT, DDX1, DDX21, DDX3X, DDX42, DDX52, DDX54, DDX6, DECR1, DENND3, DENND5A, DEPP1, DES, DEXI, DGKB, DGKZ, DHCR24, DHPS, DHRS4, DHRS7, DHRSX, DHX15, DHX9, DIABLO, DIAPH1, DIDO1, DKK3, DLC1, DLGAP4, DLL1, DLL4, DMP1, DMPK, DNAJA1, DNAJB2, DNAJB9, DNAJC10, DNAJC17, DNAJC19, DNAJC2, DNAJC4, DNLZ, DNM3, DNPEP, DOCK9, DPAGT1, DPEP1, DPF2, DPH1, DPH3, DPM3, DPP7, DPT, DST, DSTN, DTX2, DTX3L, DTYMK, DUSP1, DUSP14, DUSP2, DUT, DYNLL1, DYNLL2, DYNLRB1, DYNLT1, DYSF, E2F4, EAF1, EAPP, EBF1, EBF2, ECE1, ECH1, ECHDC1, ECHDC2, ECI1, ECPAS, ECSCR, EDA2R, EDF1, EDNRB, EEF1B2, EEF1G, EEF2K, EFEMP1, EFEMP2, EFHD1, EFNA1, EFNB2, EGFL7, EGFLAM, EGLN3, EGR1, EHD4, EI24, EID1, EIF2AK2, EIF2B2, EIF2S1, EIF2S2, EIF3C, EIF3H, EIF3K, EIF4A2, EIF4A3, EIF4B, EIF4E2, EIF4EBP1, EIF4G1, EIF5A, EIF6, ELF1, ELF2, ELK3, ELK4, ELN, ELOA, ELOB, ELOF1, EMC10, EMC8, EMCN, EMD, EML2, EML3, EMP1, EMP2, EMP3, ENAH, ENG, ENPEP, ENPP3, ENTPD1, ENY2, EPAS1, EPB41, EPC2, EPCAM, EPHA4, ERBIN, ERC1, ERG, ERG28, ERI1, ERO1A, ERP29, ERRFI1, ESAM, ESD, ETFB, ETNK1, ETS1, EVA1C, EXOC3, EXOC6, EXOSC8, EZH2, F11R, F3, F8A1, FABP3, FABP4, FAHD2A, FAM107A, FAM107B, FAM110D, FAM114A1, FAM117B, FAM124A, FAM167B, FAM177A1, FAM193A, FAM204A, FAM241A, FAM89B, FARSA, FASTKD1, FBH1, FBLN2, FBN1, FBXO11, FBXO22, FBXO34, FBXO42, FBXO8, FBXW2, FCF1, FCHO2, FEM1A, FEM1B, FEM1C, FGD5, FGF1, FGF2, FGF7, FGFR1OP2, FGL2, FH, FHL1, FIBP, FILIP1, FILIP1L, FKBP10, FKBP1A, FKBP5, FKBP7, FKBP9, FLCN, FLI1, FLII, FLNA, FLNB, FLOT1, FLOT2, FLRT3, FLT1, FLT4, FMC1, FMOD, FN1, FNBP1L, FNBP4, FOXC1, FOXC2, FOXN3, FOXO1, FOXP1, FOXS1, FRMD4B, FRMD6, FRY, FSTL1, FTH1, FUCA1, FURIN, FXYD1, FXYD5, FXYD6, FYN, FZD6, GABARAP, GABARAPL1, GADD45B, GALK1, GALNT1, GALNT16, GALNT18, GATAD2B, GBA1, GBP2, GBP5, GBP7, GCHFR, GCLC, GET3, GFPT2, GHITM, GID8, GIMAP4, GIMAP5, GIT1, GJA4, GJC1, GLG1, GLRX2, GLS, GLS2, GLUD1, GMDS, GMFG, GMNN, GMPR, GNA13, GNAI2, GNAI3, GNG10, GNG5, GNGT2, GNL1, GNL3, GNPDA2, GNPNAT1, GOLGA4, GOLGB1, GOLIM4, GPC1, GPI, GPIHBP1, GPM6B, GPR180, GPR4, GPRC5C, GPS2, GPX1, GPX3, GPX4, GPX7, GPX8, GRAMD1A, GRB2, GRINA, GRIP2, GRK2, GRK5, GRSF1, GSK3B, GSN, GSS, GSTO1, GSTP1, GTPBP4, GUCY1A1, H2AX, H2AZ2, H3-5, HACD1, HACD2, HADHB, HAS1, HAS2, HBEGF, HDAC2, HDDC2, HDGF, HDGFL2, HDGFL3, HDHD2, HECA, HECTD1, HEG1, HERC1, HERC6, HERPUD1, HES1, HEXIM1, HEY2, HEYL, HGS, HIBCH, HIC2, HIF1A, HIGD2A, HIKESHI, HIPK1, HIPK2, HIVEP2, HK2, HM13, HMCN1, HMGB1, HMGCS1, HMGN2, HMGN3, HMGXB4, HMOX1, HNRNPF, HNRNPH1, HNRNPK, HNRNPM, HNRNPU, HOPX, HOXB4, HOXB7, HP1BP3, HPCAL1, HRC, HS3ST1, HSCB, HSD17B4, HSDL2, HSP90AA1, HSP90AB1, HSPA1B, HSPA2, HSPA4, HSPA5, HSPA9, HSPB2, HSPB6, HSPE1, HSPH1, HTATSF1, HTR2B, HTRA1, HTRA3, HYPK, IAH1, ICA1, ICAM1, ICAM2, ID2, ID3, ID4, IDH2, IDH3B, IDH3G, IDI1, IER5, IFI27, IFI30, IFIT2, IFIT3, IFITM1, IFITM2, IFITM3, IFT43, IFT57, IGF1, IGFBP2, IGFBP3, IGFBP5, IGFBP6, IGFBP7, IGSF10, IKBIP, IL13RA1, IL17B, IL17RC, IL1R1, IL2RG, IL33, IL4R, IL6, IL6ST, ILK, IMP3, INHBA, INO80C, INPP1, INPP5F, INSR, INTS11, INTS4, IP6K2, IPO7, IPPK, IQGAP1, IRF1, IRF2, IRF2BP2, IRF3, IRF7, IRS2, ISCA1, ISCA2, ISG15, ITGA1, ITGA5, ITGA6, ITGA7, ITGA8, ITGAV, ITGB1, ITGB4, ITM2A, ITM2B, ITPA, ITPR2, ITPRID2, IVD, IVNS1ABP, JAK1, JAM2, JARID2, JCAD, JDP2, JMJD1C, JUN, JUNB, JUP, KANK1, KANK2, KANK3, KCMF1, KCNAB1, KCTD14, KDELR3, KDM2A, KDM4B, KDM5A, KDM6A, KDM6B, KDR, KGD4, KITLG, KLC1, KLF13, KLF16, KLF3, KLF4, KLF5, KLF6, KLF7, KLHDC2, KLHDC8B, KLHL32, KLHL4, KMT2A, KMT2E, KPNB1, KRAS, KRCC1, KRR1, KRT10, KRT79, KRT8, KTN1, LAGE3, LAMA4, LAMB2, LAMP1, LANCL1, LAP3, LAPTM4A, LAPTM4B, LARP7, LARS1, LBH, LBP, LCN2, LDB1, LDB2, LDHB, LDLR, LENG8, LEPR, LEPROTL1, LGALS1, LGALS3, LGALS7, LGALS8, LGALS9, LGALSL, LHFPL6, LIFR, LIMS1, LIPE, LITAF, LMBRD1, LMO2, LMO7, LMOD1, LONP1, LONP2, LOX, LOXL1, LOXL2, LPAR1, LPAR6, LPL, LRAT, LRG1, LRP1, LRRC8C, LRRFIP1, LSM1, LSM3, LSM4, LTBP3, LTBP4, LTV1, LUC7L2, LUM, LUZP1, LY6E, LYN, LYPLA1, MACF1, MAF1, MAFF, MAFG, MAGED1, MAGED2, MAGEH1, MALL, MALSU1, MAP1A, MAP1LC3A, MAP3K11, MAP3K20, MAP3K3, MAP3K7CL, MAP4, MAP4K3, MAP4K4, MAPK1IP1L, MAPK3, MAPK6, MARCKS, MARVELD1, MAST2, MAT2A, MBNL2, MCAM, MCEE, MCTP1, MDFIC, MDH1, MDH2, MDK, ME1, MECOM, MED13, MED13L, MED27, MED29, MEDAG, MEF2A, MET, MEX3C, MFAP2, MFAP5, MFGE8, MFN1, MFNG, MGAT2, MGLL, MGP, MGST2, MGST3, MIA, MICAL3, MICU1, MIDEAS, MIDN, MINDY2, MINK1, MKKS, MLF1, MMD, MMP14, MMP2, MMRN1, MMRN2, MNDA, MPC1, MPC2, MPST, MPZL1, MRAS, MRGPRF, MRPL13, MRPL14, MRPL15, MRPL17, MRPL18, MRPL20, MRPL23, MRPL3, MRPL30, MRPL34, MRPL35, MRPL38, MRPL4, MRPL48, MRPL53, MRPL54, MRPS11, MRPS14, MRPS15, MRPS16, MRPS17, MRPS2, MRPS22, MRPS24, MRPS25, MRPS33, MRPS34, MRPS35, MSMO1, MSN, MSRB1, MSRB3, MT-CO2, MT-ND6, MTCH2, MTDH, MTFR1L, MTFR2, MTMR12, MTMR7, MTUS1, MUSTN1, MX2, MXD4, MYADM, MYCBP, MYCT1, MYD88, MYH11, MYL1, MYL6, MYL9, MYLIP, MYLK, MYO10, MYO1B, MYO6, MYOCD, MYRIP, N4BP1, N4BP2L2, NAA20, NAA50, NACA, NAMPT, NARS1, NASP, NAV1, NCK1, NCK2, NCKAP1, NCOA7, NCSTN, NDFIP2, NDN, NDRG1, NDRG2, NDUFA10, NDUFA11, NDUFA12, NDUFA13, NDUFA2, NDUFA3, NDUFA5, NDUFA7, NDUFAB1, NDUFB10, NDUFB11, NDUFB3, NDUFB5, NDUFB7, NDUFB9, NDUFC2, NDUFS2, NDUFS7, NDUFS8, NDUFV1, NDUFV2, NDUFV3, NECTIN1, NECTIN2, NEDD4, NEDD8, NEDD9, NENF, NES, NEURL3, NEXMIF, NEXN, NF1, NFAT5, NFIA, NFIB, NFKB1, NFKBIA, NFKBIZ, NFYA, NGRN, NHERF2, NIBAN1, NIPBL, NMD3, NME1, NME2, NOCT, NOD1, NONO, NOP56, NOP58, NOS3, NOTCH1, NPC2, NPDC1, NPEPL1, NPEPPS, NPR1, NPTN, NPY1R, NR2F2, NR2F6, NR4A1, NR4A2, NR5A2, NRARP, NRBP1, NRDC, NRGN, NRP1, NRP2, NRTN, NSD2, NSD3, NSFL1C, NSMF, NT5C3A, NTMT1, NTPCR, NTRK2, NTRK3, NUCB1, NUCLEOLIN, NUDCD2, NUDT3, NUDT9, NUFIP1, NUFIP2, NUP98, NUS1, NXPH3, OAF, OAT, ODC1, OGA, OGN, OGT, OLFML1, OLFML2A, OLFML2B, OLFML3, OLR1, ORAI1, OS9, OSER1, OSMR, OSTC, OSTN, OTUD7B, OXCT1, P2RX1, P3H1, P3H4, P4HA1, P4HB, PABPC1, PABPC4, PACSIN2, PAFAH1B1, PAK1IP1, PALM2AKAP2, PALMD, PAM, PANK3, PAPSS2, PARK7, PARL, PARP14, PARP9, PARVB, PATL1, PAWR, PBX2, PBX3, PBXIP1, PCBD2, PCBP4, PCCB, PCDH19, PCIF1, PCMTD1, PCNA, PCNX1, PCOLCE, PCP4, PCP4L1, PDAP1, PDCD2L, PDCD6IP, PDE12, PDE2A, PDE6D, PDE8A, PDGFA, PDGFB, PDGFC, PDGFRA, PDGFRB, PDGFRL, PDHB, PDIA6, PDLIM1, PDLIM3, PDLIM4, PDLIM7, PDP1, PDSS2, PDZD11, PEA15, PEAK1, PEAR1, PEBP1, PELO, PEX14, PFKM, PGAM2, PGK1, PGM1, PGM2, PGRMC2, PHB1, PHF10, PHF20L1, PHKG2, PHLDB2, PHPT1, PHRF1, PICALM, PIEZO1, PIK3C2A, PIK3R2, PIM3, PIN1, PIP5K1B, PITHD1, PITPNM1, PJA2, PKDCC, PKHD1L1, PKIG, PKP4, PLAAT3, PLAC8, PLAC9, PLAGL1, PLAT, PLAU, PLAUR, PLCB1, PLCB4, PLCE1, PLCG1, PLEC, PLEKHA3, PLEKHA4, PLEKHF1, PLEKHG1, PLEKHJ1, PLEKHO1, PLK2, PLN, PLOD3, PLPP1, PLPP3, PLS3, PLSCR1, PLTP, PLVAP, PLXNA2, PMAIP1, PMEPA1, PMM1, PMVK, PNISR, PNKD, PNN, PNPLA8, PODXL, POFUT2, POLR1C, POLR1H, POLR2G, POLR2J, POLR3D, POLR3H, POSTN, PPARD, PPARG, PPFIBP1, PPIB, PPIC, PPM1L, PPP1CB, PPP1CC, PPP1R11, PPP1R12A, PPP1R12C, PPP1R14A, PPP1R14B, PPP1R18, PPP1R1A, PPP1R2, PPP1R9B, PPP2R2D, PPP2R3A, PPP2R5A, PPP2R5B, PPP3CA, PPP4R2, PPP5C, PRDM2, PRDX2, PRDX3, PRDX4, PRDX5, PRDX6, PRELID1, PRELP, PREX2, PRICKLE1, PRKAB1, PRKAR1A, PRMT1, PRNP, PROCR, PROM1, PROSER1, PROX1, PRP4K, PRPF38B, PRPSAP1, PRR7, PRRX1, PRRX2, PRXL2A, PSAP, PSEN2, PSIP1, PSMA1, PSMA4, PSMA6, PSMB1, PSMB10, PSMB5, PSMC1, PSMC2, PSMC5, PSMC6, PSMD1, PSMD11, PSMD2, PSMD8, PSME1, PSME2, PSME4, PSMG1, PSMG4, PTBP3, PTEN, PTGES3L, PTGS1, PTGS2, PTN, PTP4A1, PTP4A2, PTP4A3, PTPA, PTPMT1, PTPN1, PTPN12, PTPN13, PTPN14, PTPN4, PTPRB, PTPRE, PTPRF, PTPRK, PTPRM, PTPRR, PTX3, PUF60, PUM1, PURB, PVR, PXN, PYCARD, PYURF, QSER1, R3HDM1, RAB10, RAB11A, RAB14, RAB18, RAB1A, RAB27A, RAB28, RAB34, RAB3IP, RAB5B, RAB5C, RAB5IF, RAB8B, RABGEF1, RABGGTB, RABL6, RAI14, RALB, RALBP1, RALGAPA1, RALGDS, RAMP1, RAMP2, RANBP2, RAP1A, RAPGEF5, RAPGEF6, RARRES2, RASA1, RASA4, RASAL2, RASD1, RASGRP2, RASGRP3, RASIP1, RASL11A, RASL12, RASSF3, RASSF9, RB1CC1, RBBP6, RBBP7, RBBP8, RBM34, RBMS1, RBP1, RBP7, RBPMS, RBPMS2, RCAN1, RCAN2, RCN2, RCSD1, RDM1, REL, RELA, RELL1, RERGL, RESF1, REXO1, REXO2, RFLNB, RFTN1, RFX5, RGCC, RGL1, RGS10, RGS16, RGS2, RGS3, RGS5, RGS6, RHEB, RHOB, RHOJ, RHOQ, RIN2, RIOK1, RIOK3, RIPK2, RIPK3, RIPOR1, RMI1, RNASEH2A, RNASET2, RND1, RND3, RNF111, RNF114, RNF125, RNF144B, RNF185, RNF187, RNF19A, RNF19B, RNF213, RNF215, RNPEP, ROCK1, ROCK2, ROMO1, RPA3, RPAP3, RPE, RPL13A, RPL27A, RPL30, RPL31, RPL36A, RPL4, RPL5, RPLP0, RPN2, RPP30, RPS10, RPS15, RPS19, RPS19BP1, RPS27A, RPS6KA3, RPS6KA4, RRAS, RRBP1, RREB1, RRM1, RRP7A, RSRP1, RTF2, RTN1, RTN4, RTP3, RTP4, RTRAF, RXYLT1, RYBP, S100A10, S100A11, S100A13, S100A3, S100A4, S1PR1, S1PR3, SAMD9, SAP18, SAP30L, SAR1A, SASH1, SAT1, SAV1, SBDS, SBNO2, SBSPON, SCAMP1, SCAMP4, SCARB1, SCARB2, SCARF1, SCD5, SCN1B, SCNN1A, SCPEP1, SDC2, SDC4, SDCBP, SDHA, SDHAF2, SDHB, SDHC, SEC11C, SEC14L1, SEC24A, SEC61A1, SEC61B, SEC61G, SEC63, SECISBP2L, SELE, SELENOM, SELP, SEMA3C, SEMA3F, SEMA6A, SEMA6B, SEMA6D, SENP6, SERP1, SERPINE1, SERPINE2, SERPINF1, SERPING1, SERPINH1, SERTAD1, SERTAD2, SESN1, SETD5, SETX, SF3A3, SF3B1, SF3B4, SFPQ, SFR1, SFRP1, SFT2D2, SGCB, SGK1, SH2B3, SH3BGRL3, SH3BP5, SH3GL1, SH3GLB1, SH3RF1, SHB, SHOC2, SHOX2, SHROOM3, SHROOM4, SIAH2, SIGIRR, SIK3, SIN3A, SIRT2, SKAP2, SKIC8, SKP1, SLC20A1, SLC22A3, SLC25A11, SLC25A20, SLC25A25, SLC25A28, SLC25A3, SLC25A39, SLC25A4, SLC28A2, SLC29A1, SLC2A4, SLC30A4, SLC31A1, SLC35A1, SLC35D2, SLC35E4, SLC35H1, SLC38A2, SLC39A10, SLC39A7, SLC39A8, SLC3A2, SLC44A1, SLC50A1, SLC66A3, SLC6A6, SLC71A1, SLC7A1, SLC7A11, SLC7A5, SLCO2A1, SLCO3A1, SLFN5, SLIT3, SLK, SLMAP, SLTM, SMAGP, SMAP2, SMARCD3, SMC1A, SMCHD1, SMDT1, SMIM11, SMIM13, SMIM3, SMIM7, SMTN, SNAP29, SNAPC3, SNAPIN, SNCG, SNF8, SNORC, SNRNP40, SNRPD2, SNTA1, SNX17, SOCS2, SOCS5, SOD2, SON, SORBS2, SOS1, SOWAHC, SOX17, SOX6, SOX7, SOX9, SP140, SP3, SPAG9, SPARC, SPARCL1, SPART, SPCS1, SPCS3, SPEG, SPEN, SPG21, SPINK8, SPNS2, SPON2, SPOP, SPPL2A, SPPL3, SPRY2, SPTBN1, SPTLC2, SPTSSA, SQLE, SQSTM1, SREK1, SRFBP1, SRGAP2, SRGN, SRP14, SRP9, SRPK1, SRPK2, SRRM2, SRSF1, SRSF10, SRSF2, SRSF5, SS18L2, SSBP3, SSH1, SSPN, SSR2, SSR4, SSRP1, SSU72, ST3GAL1, ST3GAL4, ST3GAL6, ST6GAL1, ST6GALNAC6, ST7L, STAG2, STARD13, STAT2, STAT3, STBD1, STC1, STIM2, STK17B, STK38L, STK40, STN1, STRIP1, STRN3, STX12, STX6, SUB1, SUCLG1, SUCO, SULF1, SULT1A1, SUN1, SURF4, SUSD6, SWAP70, SYBU, SYNCRIP, SYNM, SYNPO2, SYPL1, TACC1, TAF10, TAF1D, TAF3, TAF7, TAGLN, TAGLN2, TANC1, TAOK1, TARS1, TASOR, TBC1D15, TBC1D2, TBC1D2B, TBK1, TBKBP1, TBL1XR1, TBPL1, TCERG1, TCF12, TCF4, TCF7L1, TCN2, TCP1, TDP2, TEAD4, TEC, TECR, TEK, TENT4A, TENT5A, TERF2, TES, TET2, TEX264, TF, TFPI2, TGFB1, TGFB1I1, TGFB3, TGFBR2, TGIF1, TGM2, TGOLN2, THBD, THBS1, THBS2, THOC6, THOC7, THRA, THRAP3, THSD7A, TIAL1, TIE1, TIMM17A, TIMM21, TIMM8B, TIMP1, TIMP2, TIMP3, TIMP4, TINAGL1, TIPARP, TJAP1, TJP1, TLE1, TLE3, TLL1, TLN1, TLN2, TLNRD1, TM2D1, TM2D2, TM4SF1, TM6SF1, TM9SF2, TMA16, TMA7, TMBIM4, TMCC3, TMED2, TMED5, TMED9, TMEFF2, TMEM109, TMEM123, TMEM132A, TMEM134, TMEM140, TMEM141, TMEM150A, TMEM176A, TMEM176B, TMEM179B, TMEM223, TMEM252, TMEM255B, TMEM38B, TMEM39A, TMEM45B, TMEM50B, TMEM51, TMEM53, TMEM63B, TMEM88, TMF1, TMOD3, TMSB4X, TMT1A, TNFAIP1, TNFAIP3, TNFAIP6, TNFRSF11A, TNFRSF1A, TNFSF10, TNFSF12, TNFSF13, TNIP2, TNPO2, TNS3, TOB2, TOMM5, TOMM7, TOX3, TOX4, TPBG, TPM1, TPM2, TPM3, TPM4, TPP2, TPPP3, TPRA1, TPST1, TRA2B, TRAFD1, TRAPPC2L, TRAPPC3, TRAPPC5, TREX1, TRIB3, TRIM16, TRIM25, TRIM27, TRIM28, TRIM3, TRIM33, TRIM35, TRIM41, TRIO, TRIOBP, TRIP12, TRIP6, TRMT10C, TSC22D1, TSEN34, TSPAN12, TSPAN13, TSPAN3, TSPAN31, TSPAN5, TSPAN6, TSPAN7, TSPAN8, TSPAN9, TSPYL1, TSPYL2, TSR2, TST, TTC1, TTC27, TTC28, TTC7A, TUBA1C, TUBB4B, TUBB6, TUBG1, TUFM, TUT4, TUT7, TWIST1, TWSG1, TXN, TXN2, TXNDC15, TXNDC17, TXNDC5, TXNIP, TXNL4A, TXNRD1, UACA, UAP1, UBASH3B, UBC, UBE2G2, UBE2H, UBE2N, UBE2Q1, UBE2S, UBE2V2, UBE2Z, UBE3A, UBL3, UBL7, UBLCP1, UBQLN2, UBR5, UBXN4, UCP2, UGCG, UGP2, UNC45A, UPF3A, UPP1, UQCC2, UQCR10, UQCR11, UQCRB, UQCRC2, UQCRFS1, UQCRH, UQCRQ, UROD, USE1, USO1, USP24, USP25, USP53, USP6NL, USP7, USP9X, UTRN, VAMP2, VANGL1, VASN, VASP, VAT1, VBP1, VCAM1, VCAN, VCF1, VCL, VCP, VEGFA, VKORC1, VLDLR, VPS13A, VPS26B, VPS28, VPS36, VPS37B, VPS4B, VPS54, VSIR, VSTM4, VTI1A, VTN, VWF, WAPL, WASF2, WASHC5, WBP1L, WDFY1, WDR1, WDR18, WDR26, WDR47, WDR48, WFDC1, WIPF3, WIPI2, WNK1, WWTR1, XIRP1, XPO1, XRN2, YARS1, YBX1, YES1, YRDC, YTHDC1, YTHDF1, YWHAG, YWHAZ, YY1, ZBTB10, ZBTB20, ZBTB21, ZC2HC1A, ZC3H12A, ZC3H13, ZC3H7A, ZC3HAV1, ZCCHC12, ZDHHC2, ZDHHC3, ZDHHC9, ZFAND2A, ZFAND3, ZFAND6, ZFC3H1, ZFHX3, ZFP36L1, ZFP36L2, ZFP91, ZFPM1, ZFR, ZHX3, ZKSCAN3, ZMIZ1, ZMYM5, ZNF148, ZNF423, ZNHIT1, ZWINT

Column: 41467_2022_35043_MOESM10_ESM.xlsx-Visvader-TEB-ducts-TEB
Caption: both strains (e.g., Id3, S100a4, and Epas1) (Supplementary Fig. 11a, b and Supplementary Data **7**)  Supplementary Dataset 7
Genes (12): CCND2, CRISPLD2, CSRP2, ETV4, FABP5, IGFBP4, KRT23, LBHD2, MEOX1, MEST, NRG1, SEMA3B

Column: 41467_2022_35043_MOESM10_ESM.xlsx-Visvader-TEB-ducts-DUCT
Caption: both strains (e.g., Id3, S100a4, and Epas1) (Supplementary Fig. 11a, b and Supplementary Data **7**)  Supplementary Dataset 7
Genes (17): ACTA2, CALD1, CNN1, COL16A1, COL17A1, CSRP1, IGFBP7, KRT14, KRT15, KRT5, LGALS1, MYH11, MYL9, MYLK, POSTN, TAGLN, TPM2
